Gene lists read by software from the paper's tables and supplementary files (Rummagene). Names were converted to human gene symbols, whatever the organism studied; row order is not kept.

Genes (12): SOX9, ACAN, MKX, COL2A1, RUNX2, BGLAP, GAPDH, SCX, COL1A1, COL3A1, TNC, COL10A1
Column: 13287_2017_580_MOESM1_ESM.docx-0-Gene
Caption: target was calculated using the ΔΔCT method with the arithmetic average of GAPDH and **1**  Target gene primer sequences for qPCR. (DOCX 14 kb)

Paper: PMC5460492
